Paper: PMC7859784
Source: Rummagene, which extracts columns of genes from supplementary tables. Genes are given as human symbols even where the study used another organism, and not in the table's order.

Column: atm-09-01-33.nxml--Unnamed_0
Caption: response and fluctuations in cytokine levels (changes in cytokine levels from pre- to posttreatment) (**Table 3**)  Fluctuations in different cytokine levels from pre- to post- anti-PD-1/PD-L1 treatment, their mean values, standard deviation and their statistical correlation with patient responseIFN-α2IFN-γTNF-αIL-6IL-8IL-17AIL-18CCL2CCL4CCL5CCL11CCL17CCL20CXCL1CXCL5CXCL10CXCL11
Genes (13): CCL2 CCL11 CCL20 CCL4 CXCL11 IL17A CXCL1 IL6 CXCL10 CXCL5 CCL5 CCL17 IL18
